Paper: PMC10879588
Gene lists read by software from the paper's tables and supplementary files (Rummagene). Names were converted to human gene symbols, whatever the organism studied; row order is not kept.

Column: Data_Sheet_1.docx-0-Gene_Name
Genes (26): EWSR1, PSMB4, PDHB, RBM42, PCBP1, CD63, GAS7, HIF1AN, POLE2, LMTK2, NR2F1, FUS, PUF60, CNOT3, PDIA6, COL3A1, PAX3, PIMREG, FHL2, VDAC2, CCT7, TOP1, BRIX1, WDR35, SMUG1, N4BP1
